Source: Rummagene, which extracts columns of genes from supplementary tables. Genes are given as human symbols even where the study used another organism, and not in the table's order.

Genes (828): AADAT, ABCA12, ABHD17B, ABL2, ABLIM2, ACACB, ACAP1, ACE, ACOX1, ACSL4, ACSL6, ACSS3, ACTMAP, ADAM23, ADAM28, ADAMTS10, ADCK2, ADIPOR2, ADORA2B, AFDN, AGFG2, AGL, AGO3, AGO4, AGR2, AHNAK, AK1, AKAP11, AKT1S1, ALDH1L2, ALDH3B2, ALDOB, AMER2, AMOT, ANGEL1, ANKH, ANKRD11, ANO3, ANO8, AOX1, APAF1, API5, APPL2, AQP3, ARAP2, ARG2, ARHGAP23, ARHGAP30, ARHGAP40, ARHGAP8, ARHGEF16, ARHGEF26, ARID3A, ARL10, ARL4A, ARL5C, ARRDC1, ARTN, ASB16, ASL, ATG9A, ATL3, ATP11C, ATP13A3, ATP2A3, ATP8B1, ATP8B4, AVIL, AVPI1, BAD, BAZ2B, BCL10, BCL3, BCL7A, BHLHA9, BICDL2, BIRC6, BMP2K, BMP7, BNIP3, BPHL, BRI3, BTG1, C16orf89, C18orf32, C1QTNF12, C1QTNF2, C1orf198, C2orf76, CA5A, CA6, CA7, CADPS2, CALCOCO2, CAPG, CAPN1, CAPN6, CAPN8, CARD10, CARD11, CASP9, CAST, CAV1, CAV2, CCDC186, CCDC93, CCKAR, CCNG1, CCNI, CCNL1, CCPG1, CCSER1, CD44, CDC14B, CDC50B, CDCP1, CDKN1A, CEBPB, CECR2, CELSR1, CEP350, CFAP52, CGAS, CHAD, CHD9, CHDH, CHM, CHMP2B, CHRND, CHST7, CHSY1, CIB1, CLCF1, CLCNKA, CLDN1, CLTA, CMIP, CNKSR1, COL24A1, COL4A5, COMMD5, COMT, CORO1A, COTL1, CPEB2, CPO, CRACDL, CREBRF, CREM, CRIP1, CRISPLD2, CRTC3, CSNK1D, CTDSP2, CTSH, CXCL14, CXCR1, CXorf38, CYB561D1, CYB5R4, CYBB, CYP24A1, CYP26C1, CYP46A1, CYSLTR1, DAPL1, DAZAP2, DCAF11, DCAF12, DCBLD2, DCX, DDR1, DDX21, DEAF1, DENND1C, DENND2B, DENND2D, DGKI, DHX58, DIAPH1, DLEC1, DMXL1, DNMBP, DOCK2, DOCK5, DOK3, DOP1B, DPEP2, DRC1, DRG1, DSC1, DSTN, DUSP1, DUSP4, DUSP5, DUSP8, ECE1, ECM1, EDNRB, EGR1, EGR3, EIF2B1, EIF3M, EIF4A2, EIF4EBP2, EIF4EBP3, ELANE, ELK4, EML3, ENPP1, ENPP4, ENPP6, EPAS1, EPCAM, EPG5, EPHX2, EPN2, EPS8L2, ERAS, ERBB2, ESPN, ESR2, ESRP2, ESYT3, ETNK1, ETV4, EVA1C, EVI5, EXOSC1, EZH1, F11R, FA2H, FAIM, FAM107B, FAM174C, FAM234A, FAM43A, FAM86B2, FASN, FAT2, FAXDC2, FBLIM1, FBXL6, FBXO21, FBXO33, FBXO9, FCER1G, FCHO2, FDFT1, FEM1C, FER1L6, FGF18, FGF2, FGFR2, FHIP2B, FHOD1, FIBP, FILIP1L, FLCN, FLNB, FOSB, FOSL1, FOXO4, FOXP2, FOXP3, FRRS1, FRYL, FSIP1, FST, FSTL3, FUOM, FXR1, FYB1, FZD9, GAB2, GALM, GALNT3, GAN, GAS6, GATA3, GDPD3, GGA2, GJB3, GJE1, GLA, GLI1, GM2A, GNA15, GNB1L, GNMT, GPD2, GPR137, GPR146, GPR18, GPR183, GPR84, GPRC5D, GRAP2, GREM1, GRHL3, GRWD1, GSAP, GSTA5, GTPBP4, GZF1, HBEGF, HCK, HCLS1, HDAC5, HDC, HEPACAM2, HGD, HGS, HHIPL2, HIF1A, HIF3A, HIGD1C, HIPK3, HIVEP1, HLCS, HMG20B, HNRNPH1, HOOK1, HOOK2, HOXA3, HPD, HPGD, HRC, HS3ST1, HSD3B7, HSP90AB1, HUNK, HVCN1, HYI, IFIH1, IKBKE, IKZF3, IL12RB2, IL13RA1, IL17RE, IL2RG, IL31RA, IL34, IL6R, INHBE, INPP1, INPP5J, IPPK, IRF6, ISM1, ITGA2, ITGAV, ITGB2, ITGB4, ITGB6, ITM2A, ITM2B, ITPKB, ITPKC, ITPR2, ITPR3, ITPRID2, IVNS1ABP, JAG1, JAG2, JARID2, JMJD6, JUND, JUP, KAT2B, KATNIP, KCNJ13, KCNK1, KCNK17, KCNK6, KCNN4, KCTD14, KDM7A, KEAP1, KIAA0586, KLF13, KLF4, KLHL24, KPNA1, KPNA3, KRT37, KSR1, LAD1, LAMA3, LAMB2, LAMB3, LBH, LCP1, LCP2, LGALS3BP, LGMN, LGR6, LIMK2, LIPG, LLPH, LMBRD1, LMO7, LONP2, LPAR3, LRCH4, LRIG1, LRR1, LRRC1, LRRC7, LRRK1, LSR, LTA4H, LTB4R2, LTC4S, LUZP1, LY75-CD302, LYSMD1, LYVE1, LZTS1, MADD, MAFF, MAFK, MAOA, MAP3K11, MAP3K6, MAPK13, MBNL3, MCL1, MDM2, MDN1, MEAK7, MED13L, MEIS2, MGAT3, MGAT4A, MGST1, MICAL1, MICU2, MIDN, MIIP, MKNK1, MKNK2, MN1, MNT, MOB3C, MORN2, MPEG1, MPP1, MPZL1, MPZL3, MRAP2, MSMO1, MTCH1, MTG2, MVP, MYCBP2, MYCN, MYH14, MYO1C, MYO1F, MYO3A, MYO5C, MYZAP, NAB1, NADK, NAGLU, NALCN, NBEAL2, NCCRP1, NCF1, NCF4, NCKAP1L, NCOA1, NDUFS5, NENF, NEU1, NFKB2, NHSL1, NIPAL2, NMI, NOD1, NOTCH3, NPC1, NPRL2, NPY, NR4A3, NRM, NRTN, NSUN2, NTF3, NTN5, NUDT8, NUPR2, NYAP1, NYNRIN, ODC1, OPN5, OTUD6A, OVOL2, P2RX1, PACSIN3, PADI3, PAH, PAICS, PAIP2, PALM3, PAQR5, PAQR6, PCBD1, PCF11, PDCD4, PDCD6, PDCL2, PDE2A, PDE4D, PDLIM1, PDP1, PDZD11, PERP, PHEX, PHKA1, PHKG2, PHLDA2, PHLDB3, PHTF1, PI16, PIGA, PIH1D1, PIK3CB, PIK3CD, PIM1, PIM3, PIR, PISD, PITX1, PLA2G15, PLA2G7, PLAT, PLCB2, PLCB3, PLCG2, PLEK, PLEK2, PLEKHG5, PLEKHN1, PLK2, PLXNB3, PMM1, PMS1, PMVK, POF1B, PPAT, PPIE, PPP1R12A, PPP1R15B, PPP1R1C, PRDM15, PRDX2, PRICKLE3, PRKAB2, PRKCH, PRKD2, PRKDC, PRKRA, PROM2, PRRG4, PRXL2C, PTDSS2, PTGER2, PTGFRN, PTGS2, PTPN3, PTPN4, PTPN6, PTPRC, PXMP4, PYGL, RAB3IL1, RAB42, RAC2, RAD18, RALGAPA2, RASAL3, RASGRP1, RASSF3, RASSF5, RBCK1, RBP4, RD3L, RDH12, RECQL5, REL, REP15, RFK, RFLNA, RFX1, RFX2, RGS5, RHBDL2, RHOF, RHPN2, RIN1, RINT1, RIPK2, RIPK4, RND3, RNF128, RNF19B, RNF43, RNF5, RNH1, RO60, RPL18A, RPL35, RPL36, RPL36AL, RPS2, RPS25, RPS26, RPS28, RPS6KA3, RSAD1, RSL24D1, RSPO4, RTL9, S100P, SACK1F, SACK1G, SAMD10, SATB1, SBDS, SBF1, SCRIB, SCYL1, SDC4, SEC23B, SELENOP, SEMA3C, SEMA3D, SEMA7A, SENP2, SERTAD2, SESN3, SETD1B, SF3B1, SGK1, SH2D3A, SH3RF1, SHISA5, SHROOM3, SIGIRR, SIK1, SIK2, SINHCAF, SIRT5, SKIL, SLA, SLA2, SLAIN2, SLC13A3, SLC16A12, SLC16A5, SLC17A3, SLC25A30, SLC25A33, SLC25A48, SLC2A12, SLC30A1, SLC31A2, SLC35E4, SLC38A2, SLC39A8, SLC45A3, SLC66A1, SLC6A7, SLC7A11, SLC7A2, SLC7A8, SLC8B1, SLC9A8, SLCO2B1, SLCO5A1, SLF2, SLITRK6, SMARCA2, SMOC1, SMOX, SMPDL3A, SNAP47, SORBS3, SOWAHB, SOX13, SOX3, SP140L, SP6, SP9, SPATA6, SPATS2, SPECC1, SPG11, SPIC, SPIDR, SPRY4, SPSB1, SPTSSA, SQOR, SREBF1, SRPK2, SRPRA, SRSF5, SSH1, ST6GAL2, STARD10, STAT1, STAT2, STAT6, STK11IP, STK40, STRN4, STXBP6, SYNDIG1, SYNJ1, SYTL1, SYTL2, SYTL5, TACC2, TAGAP, TAMALIN, TANGO2, TAT, TBC1D10C, TBC1D14, TBL1Y, TC2N, TCAP, TCEA3, TCF15, TCIM, TECPR2, TELO2, TET1, TFAP2A, TFAP2C, TGFBR3, THEM4, TIMP3, TJP3, TKTL2, TLCD2, TLE1, TLR9, TMC8, TMEM131, TMEM131L, TMEM141, TMEM161A, TMEM184A, TMEM229B, TMEM255A, TMEM256, TMEM263, TMEM268, TMEM38B, TMPRSS13, TMPRSS4, TMSB15A, TMTC4, TNK1, TNMD, TNN, TP63, TP73, TPD52, TPD52L2, TPM4, TPPP3, TRIB1, TRIB3, TRIM45, TRIM8, TRMT10B, TSC2, TSPAN15, TSPAN17, TSPAN33, TSPAN8, TTC36, TTLL10, TUBGCP5, TYK2, UACA, UBR2, UCP2, UGT8, UNC13D, UNC93B1, UPP1, USP34, UTRN, VAV1, VEGFA, VPS13A, VPS13B, VPS13C, VRK2, VSIR, VTI1B, VWA2, WARS2, WDFY4, WNK3, WNT11, WNT4, WNT9B, WSB1, XYLB, YBX1, YIPF6, ZAR1, ZBTB38, ZC3H12D, ZCCHC4, ZDHHC21, ZFAND2A, ZFP36, ZFYVE26, ZNF219, ZNF704
Column: ece30005-0848-sd4.xlsx-Table_S4_tgcg-Unnamed_6
Caption: genes were upregulated, while 789 genes were downregulated in the sword of treated fish (**Table S1**)

Genes (384): AADACL2, ACLY, ADAMTS10, ADAMTS15, ADAMTS16, ADAMTS3, ADD2, AGPAT3, AGTR1, AGTR2, ANGPTL5, ANKFN1, ANKMY2, ANKRD49, APEX1, APOA1, ARNT2, ASH2L, ASIP, ASTN2, ASXL1, ATF7IP, ATRX, AUH, AURKA, B3GALNT2, B3GNT9, BLMH, BNC2, BOC, BRD7, BRPF1, C1QTNF5, C5orf24, C9orf78, CACUL1, CALR, CALU, CAMK2N1, CBX5, CCBE1, CCNB1, CD276, CDCA7, CDK2, CDK2AP1, CDK8, CDON, CFL2, CHRD, CHST11, CILP, CISD2, CKAP4, CLIP2, CLTRN, COL17A1, COL7A1, COPZ2, CPE, CREB3L1, CRELD2, CRH, CRTAP, CSE1L, CSRP1, CTHRC1, CYP26B1, CYP27B1, CYP8B1, DACT1, DAP, DBN1, DCN, DCXR, DDOST, DDX1, DLX1, DLX2, DNAJA4, DNAJB11, DNMT3B, DPP3, DRAXIN, DSEL, DSTN, E2F3, ECRG4, EDARADD, EDIL3, EDN1, EFEMP2, EHMT2, EIF4G2, ELMOD3, EMX2, ENPP2, ENY2, EOGT, EPCIP, EPHA3, ERG28, ERGIC1, EXTL3, FAM114A1, FAM168A, FBLN5, FEN1, FGD1, FKBP11, FKBP7, FKBP9, FKBPL, FRMD4A, FUT8, FZD4, GABBR1, GAL3ST4, GALNT2, GAS2, GATAD1, GATAD2B, GDE1, GFPT2, GFRA2, GJA1, GLRX5, GNL3, GPC2, GPR153, GPR161, GPX7, GPX8, GRB14, GREB1L, GSE1, GULP1, H2AZ1, H2AZ2, HADHA, HDAC8, HDHD5, HM13, HMBS, HOXA9, HOXC10, HOXC11, HOXC9, HOXD12, HP1BP3, HSD11B2, HSD3B2, HSP90B1, HSPA5, HYAL4, HYOU1, IGF2, IGF2BP3, IGFBP4, IGFLR1, IKBIP, IL17D, IPO9, IQGAP2, ITGA4, KANSL3, KAT2A, KCNAB3, KDELR3, KIF22, KRTCAP2, LAMA1, LATS1, LEF1, LHPP, LHX2, LHX9, LIX1L, LMAN1L, LMF2, LMNB1, LMNB2, LMO4, LOXL3, LPAR1, LRFN3, LRIG3, LRP4, LRPAP1, LRRC59, MAB21L1, MAB21L2, MANF, MARCKS, MATCAP1, MCM2, MCM3, MCM4, MCM5, MCM6, MCM7, MDK, MECOM, MEDAG, MEMO1, MFAP2, MIPOL1, MLLT3, MMP20, MMP9, MOGS, MOV10L1, MPHOSPH9, MRC2, MRPL27, MSX1, MTF2, MTFR1, MXD3, MYO1B, NBL1, NME3, NNT, NOG, NPLOC4, NPM1, NPR2, NR2F1, NUCKS1, NUDT19, NUMA1, NUP93, ODAD1, OLFML1, OSR2, P3H1, P3H3, P4HA3, P4HB, PANX3, PAPPA2, PAPSS1, PAX9, PCYOX1, PCYOX1L, PDGFRL, PDIA4, PDIA5, PDIA6, PELP1, PFKFB3, PIGW, PLA1A, PLA2G4C, PLEKHH1, PLOD1, PLOD2, PLTP, PODN, POGLUT1, POLD1, PPIB, PPIC, PPIL1, PPM1G, PPP1R14C, PRDX4, PRELID1, PREP, PRMT1, PRPF19, PRRX1, PSMB7, PSMD5, PSMD8, PSPC1, PSTK, PTK7, PTMS, PTPN1, PXYLP1, PYGO2, PYM1, RAB23, RAB28, RAVER1, RBBP4, RBM15B, RCC2, RCN1, RCN3, REPS2, RFWD3, RGMA, RINT1, RNF157, RPA3, RPN1, RPN2, RSPO2, RTCB, SALL1, SCUBE3, SEC13, SEC16B, SEC23A, SEC24D, SEMA4C, SEPHS1, SERINC5, SFRP5, SH3PXD2B, SHC4, SHISAL1, SHOX, SIRT4, SIX5, SLC16A2, SLC35B1, SLC39A7, SMAD4, SMARCC2, SMO, SORCS2, SOX18, SP7, SPCS2, SPON2, SRM, SSR2, STIP1, STK36, STT3A, SUOX, SURF4, SYPL2, TBX15, TBX3, TCEANC2, TCF7, TECTB, TEX10, TFAM, TFDP3, TGM2, THSD4, TIMCC, TIMP4, TIPE3, TK1, TM4SF18, TMED3, TMEM145, TMEM26, TMEM268, TMEM59L, TMEM64, TNFAIP6, TNFRSF21, TOR4A, TRAM1L1, TRAM2, TRIM41, TRPS1, TSPAN6, TTF2, TTK, TTL, TUBA1A, TWIST2, TXNDC12, TXNDC5, UAP1, UBA2, UCHL5, UGGT2, UNC13C, USPL1, VEGFD, VPS26A, VWA8, WDR4, WDR77, XPO4
Column: ece30005-0848-sd4.xlsx-Table_S6_gono_specific-Unnamed_1
Caption: genes were upregulated, while 789 genes were downregulated in the sword of treated fish (**Table S1**)

Genes (176): ABL2, ADAM28, ADAMTS10, ADCK2, ADIPOR2, AK1, AKT1S1, ANGEL1, ANKH, AOX1, APAF1, AQP3, ARAP2, ARG2, ARHGAP40, ARHGEF26, ARL10, ARL5C, ATP8B4, BICDL2, BNIP3, BTG1, C16orf89, C18orf32, C1QTNF2, CA6, CALCOCO2, CAPN6, CARD10, CASP9, CAST, CAV1, CCNG1, CCNI, CCPG1, CD44, CHAD, CLDN1, CNKSR1, COL4A5, COMMD5, CPEB2, CRISPLD2, CSNK1D, CYP26C1, CYSLTR1, DAPL1, DDR1, DDX21, DENND2B, DNMBP, DOCK5, DSC1, ECE1, ECM1, EDNRB, EIF2B1, EIF4EBP2, EIF4EBP3, ENPP1, ENPP6, ETNK1, EVA1C, EXOSC1, EZH1, F11R, FAM107B, FBXL6, FILIP1L, FLNB, FOXP2, FSTL3, GPR137, GPR146, GPR84, GTPBP4, HGD, HIF3A, HIGD1C, HPD, HUNK, ITGA2, ITGAV, ITM2B, ITPKC, ITPRID2, JARID2, KEAP1, KLF4, LAMA3, LAMB3, LBH, LGR6, LIMK2, LMBRD1, LMO7, LRIG1, LRR1, LRRC1, LSR, LTA4H, LYVE1, MCL1, MGAT4A, MKNK1, MKNK2, MNT, MPP1, MPZL3, MTCH1, MTG2, MYZAP, NAGLU, NBEAL2, NHSL1, NMI, NOD1, NRM, OPN5, P2RX1, PAH, PAQR6, PCBD1, PDCD4, PDLIM1, PDP1, PHEX, PIK3CB, PIM1, PLA2G7, PLEK2, PMM1, POF1B, PRKAB2, PRKD2, PTGER2, PTPN3, RBP4, RDH12, RECQL5, RIN1, RPL35, RPL36, RPS2, RPS25, RSL24D1, SELENOP, SEMA3C, SERTAD2, SGK1, SH2D3A, SH3RF1, SIK1, SLC25A48, SLC2A12, SLC7A2, SLCO2B1, SMOC1, SP6, SQOR, SRPK2, SYNJ1, TACC2, TFAP2C, TMEM263, TNK1, TP63, TRIB1, TTC36, TYK2, UCP2, UPP1, YIPF6, ZBTB38, ZFYVE26, ZNF219
Column: ece30005-0848-sd4.xlsx-Table_S6_gono_specific-Unnamed_6
Caption: genes were upregulated, while 789 genes were downregulated in the sword of treated fish (**Table S1**)

Genes (259): ABCE1, ACTR1B, ADAM33, ADAMTS10, ADAMTS12, ADAMTS15, ADAMTS16, ADAMTSL2, ADCY5, ADGRD1, ADGRG6, AGTR1, ALG3, AMD1, ANGPT4, ANGPTL5, AQP1, ARSJ, ASIP, BAG2, BAG4, BCL2, BGN, BOC, C1GALT1, CACNA1C, CALR, CALU, CAMK2N1, CASKIN1, CCNC, CD276, CDKN2B, CDO1, CFL2, CGREF1, CHPF, CHRD, CHRDL2, CHST12, CKAP4, COL11A2, COL16A1, COL1A2, COL22A1, COL5A1, COL6A1, COL6A3, COL7A1, COPZ2, COX15, CPE, CPN1, CPSF2, CREB3L1, CRELD2, CRTAP, CSPG4, CTHRC1, CYP27B1, DBN1, DCN, DEF6, DHX30, DIO2, DKC1, DLX1, DLX2, DPP3, DSTN, DVL2, EFEMP2, EHD3, EIF4G2, EMX2, ENPP2, EPCIP, ERG28, EXOSC4, FAM171A1, FAM193B, FASTKD3, FBN3, FBXO45, FERMT2, FGF7, FKBP11, FKBP7, FKBP9, FOLH1, FOXD3, FRZB, FSTL1, GALNT2, GJA1, GLT8D2, GNB2, GNL3, GPC2, GPR83, GPX8, GREB1L, GSE1, GSS, GXYLT2, HES4, HEYL, HM13, HMGN3, HSP90B1, HSPA12B, ID4, IFITM5, IGF2, IGFBP4, IGFLR1, IGSF8, INSC, IRX3, ITGA4, ITGA9, KANSL3, KAT2A, KBTBD7, KCNAB2, KCNJ13, KCNK5, KCTD6, KLHL21, LATS1, LGR4, LHX9, LMAN1L, LMO4, LRFN3, LRRC15, LTBP3, LYPD6, MAB21L1, MAN1A2, MANF, MARCKS, MARK1, MEDAG, METTL18, MFAP2, MMP13, MMP2, MMP20, MRC2, NELFE, NEO1, NKAIN1, NOX4, NPM1, NPR2, NT5E, NUCKS1, NUPR1, OLFML1, P3H1, P3H3, P4HA2, P4HB, PABIR2, PANX3, PAPPA2, PARVB, PAX9, PDE1C, PDGFC, PDGFRL, PDIA4, PDZRN3, PEAR1, PIK3R1, PITRM1, PKDCC, PLA2G4C, PLEKHH1, PLOD1, PLOD2, PLTP, POGLUT1, POGLUT3, PPIC, PPP1R14B, PPP2R3A, PRDM16, PRELP, PRMT1, PRMT5, PXYLP1, RAB23, RALGDS, RASL11B, RCN1, RCN3, RGMA, RHBDD3, RHEB, RNF157, RPN1, RPUSD4, RRP15, RTCB, SBK1, SCARB1, SCUBE3, SCYL1, SDC2, SEC16B, SEC24D, SELENON, SEMA4C, SERINC5, SFRP1, SFRP5, SH3PXD2B, SHC4, SHISAL1, SLC35B1, SLC39A7, SORCS2, SP7, SPARC, SPON2, SSPN, SSR2, SSR4, ST3GAL3, STT3A, SUOX, SURF4, SYPL2, SYTL4, TBX3, TGFB2, TGFBI, THBD, THBS3, TIE1, TMEM254, TMEM26, TMEM59L, TMSB10, TNFRSF21, TRAM2, TRPV4, TTC39B, TUBA1A, TXNDC5, UGGT2, VCAN, VKORC1, XPO4, ZFX, ZIC2, ZNF521
Column: ece30005-0848-sd4.xlsx-Table_S8_tvcv_tgcg-Unnamed_1
Caption: genes were upregulated, while 789 genes were downregulated in the sword of treated fish (**Table S1**)

Genes (196): ABL2, ACAP1, ACSL4, ACTMAP, ADAMTS10, ADCK2, ADIPOR2, AKT1S1, AMER2, API5, AQP3, ARG2, ARHGAP40, ARHGEF16, ARID3A, ARL4A, ARL5C, AVPI1, BICDL2, BRI3, CA6, CALCOCO2, CAPN1, CARD11, CEBPB, CELSR1, CGAS, CLTA, COL24A1, COMMD5, COMT, CRACDL, CREM, CRTC3, CYB5R4, CYSLTR1, DNMBP, DUSP1, DUSP8, EIF4EBP3, ENPP1, EPCAM, EPS8L2, ESYT3, EVI5, EXOSC1, F11R, FA2H, FAT2, FBXO21, FILIP1L, FOSB, FOXP2, FRRS1, FUOM, GAN, GATA3, GDPD3, GLA, GNA15, GPR137, GPR146, GPR84, GREM1, GRHL3, GSAP, HBEGF, HLCS, HOOK1, HOXA3, HUNK, HVCN1, IL31RA, IL34, INPP1, IRF6, ITPKC, ITPR3, ITPRID2, JARID2, JUND, KCNK1, KLF4, KLHL24, KRT37, LAMB2, LCP1, LGALS3BP, LGMN, LIPG, LPAR3, LTA4H, LUZP1, LYVE1, MAP3K6, MBNL3, MCL1, MDM2, MEIS2, MICAL1, MIIP, MKNK1, MN1, MNT, MPEG1, MTG2, MYCN, MYO5C, NADK, NAGLU, NBEAL2, NCF1, NCOA1, NDUFS5, NHSL1, NPRL2, NR4A3, NRM, NTF3, NUDT8, ODC1, OVOL2, P2RX1, PALM3, PAQR5, PDCD4, PDZD11, PHLDB3, PIH1D1, PIM3, PLCB3, PLEK2, PLEKHN1, POF1B, PPIE, PPP1R15B, PRDX2, PRICKLE3, PRKCH, PRKD2, PTDSS2, PYGL, RBCK1, RD3L, RHPN2, RPS6KA3, RTL9, SACK1F, SAMD10, SEC23B, SELENOP, SHISA5, SIGIRR, SIK1, SIRT5, SLA2, SLC16A12, SLC25A33, SLC35E4, SLC38A2, SLC6A7, SLC7A8, SLCO2B1, SLITRK6, SOX3, SP140L, SP9, SPATS2, SPECC1, SPIDR, SPSB1, SPTSSA, ST6GAL2, SYNJ1, TAGAP, TAMALIN, TANGO2, TCEA3, TCIM, TFAP2C, TLR9, TMEM263, TMPRSS13, TMPRSS4, TNMD, TRIB3, TRMT10B, TSPAN15, TSPAN8, UGT8, VEGFA, WDFY4, WNK3, WNT4, ZDHHC21, ZFP36
Column: ece30005-0848-sd4.xlsx-Table_S8_tvcv_tgcg-Unnamed_6
Caption: genes were upregulated, while 789 genes were downregulated in the sword of treated fish (**Table S1**)

Genes (13): ALDH1A2, ASIP, ESR2, HOXA2, HOXA9, LHX9, MAB21L1, MAB21L2, MEGF6, RET, SEMA3D, TNFRSF21, XDH
Column: ece30005-0848-sd4.xlsx-Table_S10_cvcg-Unnamed_8
Caption: genes were upregulated, while 789 genes were downregulated in the sword of treated fish (**Table S1**)

Genes (6): ADRA2B, HOXB13, LTK, PDCD7, SIX2, ZIC1
Column: ece30005-0848-sd4.xlsx-Table_S11_tvtd-Unnamed_6
Caption: genes were upregulated, while 789 genes were downregulated in the sword of treated fish (**Table S1**)

Paper: PMC4338968 (part 2 of 2)
